Paper: PMC5052048
Gene lists read by software from the paper's tables and supplementary files (Rummagene). Names were converted to human gene symbols, whatever the organism studied; row order is not kept.

Column: supp_gr.203521.115_Supplemental_Material.doc-13-Gene
Caption: Supplemental Material
Genes (6): AMBN AMELX BFSP2 GUCA1C IFNE KRT75

Column: supp_gr.203521.115_Supplemental_Material.doc-14-Gene_symbol; supp_gr.203521.115_Supplemental_Material.doc-14-Gene_symbol_1
Caption: Supplemental Material
Genes (426): A2M AADACL2 ABCA2 ABCB5 ABLIM3 ACAN ACAT1 ACP2 ACRBP ACSM3 ACTMAP ADAM15 ADAM17 ADAT1 ADCK2 ADGRF1 ADIPOR1 AHSG AIFM1 AK1 AKAP13 AKNA ALB ANGPT2 ANO1 ANO10 ANPEP APAF1 APBB1IP APOBR APOF APOL6 ARAP3 ARHGEF39 ARHGEF40 ARID5B ARRDC1 ART4 ASIC4 ASIP ASXL1 ATP6V0A2 B3GNT4 BAZ2A BBS7 BCAT2 BEST1 BIRC5 BIRC7 BMPR1B BPHL BPIFB2 BRAT1 BRCA2 BRME1 BTBD8 C16orf90 C5orf46 C8A CA9 CACNG1 CAPN5 CCDC183 CCDC198 CCNB3 CCNJ CD2 CD44 CDK8 CDON CENATAC CERCAM CGN CGNL1 CHDH CIMIP4 CIP2A CNGB3 COL1A2 COL4A4 COQ8B CORO2A CPM CSF3R CTBS CYB5D2 CYBB CYP1A1 CYP4X1 CYP7A1 DCAF6 DCSTAMP DDIT3 DDX24 DGCR8 DHX8 DIDO1 DKK4 DLGAP3 DLX5 DMTN DNAAF9 DNTTIP2 DOCK6 DRC12 DSG3 DTX3L ECT2 EEIG1 ELOVL2 ENAH EPB41L4B EPB42 ERAL1 F2 F2R FAIM2 FAM117A FAM151A FBRSL1 FBXO47 FGF6 FLNC FMO2 FMOD FN3KRP FNDC7 FOXJ3 FUCA1 FYCO1 FZD6 G6PC1 GAPDHS GAS2 GAS2L3 GATAD2A GCC2 GDF9 GEM GGT7 GHDC GIPC2 GJB3 GLP1R GLT8D2 GP2 GPR155 GPRC5D GPSM1 GRAMD1A GTPBP3 GUCY2C HACL2 HAPLN2 HAUS8 HCLS1 HEMGN HK3 HLF HOGA1 HPS4 HPX HSPH1 HYAL2 HYAL4 IHO1 IL13 IL2RB INSR ISCA2 ITGA3 ITGAM ITGB7 JHY KCNH4 KDM8 KIAA0408 KIF1B KIF26B KLF4 KLHL29 KLK5 KNSTRN KRT12 KRT36 KRT75 KRT82 KRTAP3-1 LACTB2 LAMB2 LARP4 LBP LDB3 LETM1 LGALS2 LHPP LPAR3 LPCAT2 LRP2 LRRC14B LRRC31 LRRC43 LRRC46 LRRC52 LRRC56 LTBR LTF LTN1 LURAP1 LY86 LYSMD2 MAP2 MAPK9 MAPKBP1 MASP2 MATN4 MBNL3 MEAK7 MEGF6 MERTK METTL21A METTL8 MGARP MICAL1 MITD1 MLXIPL MPO MROH2A MRPS25 MRPS31 MSANTD4 MSH3 MST1 MST1R MTBP MTTP MUC13 MYBL2 MYO18A MYOM1 MYOZ3 N4BP2 N4BP3 NBR1 NCAPG2 NCDN NDUFA6 NDUFS4 NEBL NEK8 NFASC NLRC3 NLRX1 NPC2 NPHS1 NRIP2 NUP210 NUP43 NUP88 OAS2 ORAI3 ORC3 OSM OTUD4 P2RX3 P2RX7 PANX3 PCYT1A PCYT1B PEX16 PGGHG PHACTR2 PHC3 PIH1D2 PIK3IP1 PLA2G4D PLA2G4E PLEKHA7 PLEKHM3 PNKP PNOC POF1B POLD3 POLG POLH POLR3G PPFIA3 PPIF PPIG PPP1R13B PPP1R8 PREX1 PRMT5 PROP1 PROX1 PRX PSD4 PTGER2 PWWP3B R3HCC1 RAB18 RAB5B RAD51AP2 RAD51B RBM41 RBM46 REL RET RFC5 RGS5 RIC8A RIN3 RIPK3 RMP64 RNF121 RNF44 ROBO4 RPA3 RTCA RTL9 RTN4 RTP2 SAMD15 SBF2 SCPEP1 SDHC SEC14L1 SECISBP2L SERINC4 SFTPC SGCG SH2D1A SH3PXD2B SHARPIN SIAE SIDT1 SLC13A4 SLC19A1 SLC19A3 SLC22A16 SLC22A8 SLC25A19 SLC27A4 SLC35A2 SLC37A4 SLC38A1 SLC44A4 SLC46A3 SLC5A2 SLC7A1 SNRPB SPATC1 SPHKAP SPOUT1 SPP2 SPRYD7 SPTB SRRM2 SRSF4 SSX2IP ST14 ST6GALNAC1 STAC STING1 SULT1C2 SUOX SWT1 SYNE4 SYNGR4 SYNPO2L TAF1B TAS2R1 TASOR TCEA2 TCEAL1 TCHP TFAM THAP4 THEMIS2 TIGIT TLCD3A TMEM132C TMEM50B TMEM86B TMF1 TMIGD1 TMPRSS9 TNFRSF13B TNS2 TOPBP1 TPH1 TRAF3IP3 TRAIP TREM1 TROAP TRPV2 TTC17 TTI2 TUBE1 TXLNB UBXN11 UGT8 UMODL1 UQCRC2 URB1 USP15 USP38 VBP1 VEZT WASF1 WBP1 WDHD1 WDR38 WDR43 WDR90 WNK1 XRRA1 YLPM1 ZBTB46 ZDHHC3 ZNF280C ZNF341 ZNF446 ZNF507 ZNF786 ZNF804B
